Paper: PMC3561119
Gene lists read by software from the paper's tables and supplementary files (Rummagene). Names were converted to human gene symbols, whatever the organism studied; row order is not kept.

Column: 1471-2164-13-610-S6.txt--Gene_sym
Caption: We used the Allen Brain Atlas (ABA) collection of in situ hybridization (ISH) experiments [**6**]  Additional file 6Table S6. Genes specifically associated with the Purkinje cell reference signal. We selected genes with p-values for Purkinje cell-specific expression at least 1000 times smaller than for any of the other 3 populations, and p-values for expression in these three populations greater than 0.001. Expr and p stand for coefficients (i.e. population-specific expression levels) and associated p-values, respectively. A, O, G and P indicate the corresponding reference signal: astrocyte, oligodendrocyte, granular and Purkinje, respectively  Click here for file
Genes (76): PNOC, UBE2Q2, ZFR, PPP1R17, SULF2, CA8, MIGA1, NABP1, COQ2, NPPC, KLHL7, ARL9, MRPL12, ITGAE, LPL, KCNQ2, TFAP2B, PDE5A, MASP1, SP5, SACM1L, CBLN2, TXNDC17, RABAC1, PRDM8, SFXN4, BSPRY, PLPPR5, POLE4, KIAA1549L, KCNAB1, KHDRBS1, ESRRG, KGD4, YIF1B, NLK, CHCHD6, CHCHD5, SLC24A3, KRT72, LARGE1, SEL1L, NDUFAF2, PPA2, GCHFR, ENPP5, TRIM2, CHRNA3, NRG1, WSB2, CCNC, GRM1, NEUROG2, HOMER3, YIPF5, SMPX, HSD17B8, MYOZ3, TMEM135, RGS16, PVALB, OSBPL8, FAM43A, FGL2, DACH1, FZD9, SMPDL3B, SPINK6, CXCL12, PMVK, LMO7, DPP10, KLHL1, FRMPD1, ITPKA, CYSTM1

Column: 1471-2164-13-610.nxml--Gene_symb
Caption: a set of candidate genes associated with significant, specific expression changes in astrocytes (Table **1**)  Summary statistics for genes predicted to show an age-related, astrocyte-specific change in expressionCABLES1EDNRBC4orf18ITGB5SLC29A4WDR49MN1BCHEFATPPAP2BRGMAWNT5ANESLCATSRPX
Genes (14): SRPX, GASK1B, EDNRB, PLPP3, BCHE, RGMA, LCAT, WDR49, MN1, CABLES1, WNT5A, SLC29A4, ITGB5, NES

Column: 1471-2164-13-610-S5.txt--Gene_sym
Caption: specific expression in a single one of the four cell populations (see Additional file **5**)  Additional file 5Table S5. Genes specifically associated with the granule cell reference signal. We selected genes with p-values for granule cell-specific expression at least 1000 times smaller than for any of the other 3 populations, and p-values for expression in these three populations greater than 0.001. Expr and p stand for coefficients (i.e. population-specific expression levels) and associated p-values, respectively. A, O, G and P indicate the corresponding reference signal: astrocyte, oligodendrocyte, granular and Purkinje, respectively  Click here for file
Genes (1761): RBAK, STX1B, CERKL, NDUFAF1, SLC15A4, MLH1, TMEM163, SNRPD3, ZNF549, EHBP1, ZNF655, CKAP2, LRRC3B, FAXC, UBE2G1, TOR1B, PRDX2, CCDC66, CTNNBIP1, ZSCAN18, SIRT5, AHI1, ANKFY1, NSA2, UBE2V1, ATP5F1A, CRYM, SDR39U1, SLC2A13, RSU1, RFC3, PDCL, ARL8B, ABCF2, ZDHHC7, ZNF281, FBXO9, MYO5C, TSG101, MTUS1, SRRM1, LNX1, DNAJC27, PDP1, R3HDM1, TIGAR, TAF12, FIGNL1, ECHS1, NCK1, HNRNPD, SNX15, ATP1B3, TMCC1, RRAGB, TRIM69, PPP2CA, HACE1, BICDL1, NF2, ZNF200, GPR162, ETV1, MTFR1L, KCNH2, AIP, SCAMP1, C3orf38, SLBP, VPS52, LYPLA1, MYNN, ZNF740, RALGAPA1, MARK1, ATP2B2, GATAD2B, RESF1, TPD52, EOGT, ANAPC1, TIRAP, AGFG1, RNF44, TMX4, ZNF567, TAF5L, ZNF347, CADPS, NEDD1, PPIP5K1, RNPC3, ZNF154, IQSEC1, MLLT3, ADCY8, PPP2R1B, DNAJB11, DNAJC11, CLIP3, GLCCI1, WDR1, MAX, EIF1, PRMT3, PDZK1, CUL4B, JOSD1, ABI2, UBP1, TMEM43, TMEM59L, PRKAA1, SDHA, ARL5B, VPS45, PRSS36, ABAT, RHOT1, SLC9D1, STK24, ZCCHC12, ODF2L, STRIP1, EIF1B, SLC25A44, DOCK9, MTOR, CNTN1, RTN3, HYOU1, PRR16, ARL1, CNTNAP1, MRPL49, POLDIP3, AEBP2, TOLLIP, APAF1, ARF4, RP2, ATP6V1B2, PCDHB4, EIF2B1, ABCG2, ATP9A, PARN, CTNNAL1, NFS1, BBS1, PARP2, NPEPPS, PHTF1, MANBA, STX16, NGRN, TTC31, ELAVL2, TIMM21, CNOT9, ACADSB, NCOA2, LPCAT3, RTN1, SUPT20H, ORC4, RASA1, WDR47, EML5, SLC35A2, THRA, ARF3, MRPS31, PSD3, NRXN3, DBR1, KMT5B, MED23, NAE1, SEC31A, SEC22C, M6PR, SF1, PHACTR2, STEEP1, CACNA2D1, ZDHHC6, ATP5PB, ARFGEF2, YTHDC2, ACAP2, CCKBR, CHKB, SUMO3, OPN3, ATP23, EWSR1, EXOSC1, MRPL39, CRYZL1, IREB2, CYTH1, SPIN3, ABCC5, GPATCH2L, MEAF6, INO80E, GCLM, NTAQ1, NBPF15, SPHK2, ATRX, ZNF280D, STAM2, RAVER1, SGCZ, ERH, ISCU, NPTN, HERC2, GLRX2, TIMMDC1, NIPA2, CACYBP, CSTF2T, ARSB, PIAS1, GALK2, RBL2, RNPS1, MBTPS1, WBP4, RPL22, BECN1, SSBP2, KIAA0825, FAM131A, PCNA, CSTF3, CSNK1D, MRPL22, RALGPS1, GNG10, PI4K2B, PNN, MORN4, SNCA, EXOC4, THAP11, ZDHHC17, ZNF37A, SF3B3, EPS8, VPS54, VAMP4, FGF14, AFF3, TRMT11, STX5, ZC3H8, GSTA4, UBE2D4, BTF3, MIER3, AP3M1, MAPK14, KIFBP, C14orf132, EI24, SPIN1, LACTB, PTBP3, RBM34, PCNX2, TCEAL4, ADAMTS18, DVL3, FAM171B, KCNJ9, KCNIP4, POLR3E, LSM12, MAEA, CYCS, BRD7, N4BP2L1, STX7, TTC4, MSANTD2, TSPAN3, OGFOD1, BICRAL, CDK7, RPAIN, TPM1, ARPC1A, AMPH, KMT2C, SUPT7L, EIF4E2, UNC79, ARB2A, PPFIA1, LRCH3, PIK3R2, TAF1L, HYCC2, ADNP, SLC35E3, MAGOH, TRIM37, RBM39, MAMLD1, CCDC34, PRCC, LRP11, CDC42, FBXL17, CGGBP1, PDCD6IP, SGMS1, CS, BMI1, RPL19, RPA1, CUL5, EPHA4, FASTKD3, EIF5, AMFR, UFSP2, GDAP1, PAXBP1, ZMAT2, SMYD2, ZMYM5, GTPBP4, RRS1, STXBP1, SPOCK2, KCNIP2, KCNJ6, MPP7, CCNC, ACAD9, PPIE, DIRAS2, FNBP1, ADCY1, ARFGAP3, ATP8B2, SLC37A3, GOLM2, CARNMT1, SMPDL3A, H2AZ2, ZNF429, EVI5L, SLC25A26, DUSP26, FAM216A, MSRB3, RUNX1T1, TCAIM, RNF115, GTF2E2, CACNG7, DPM1, MRS2, CFL2, ZNF286A, DIS3, ZNF493, GART, NSF, ANXA7, CERT1, PTPRN, TRIM9, KLHL23, NDUFAF7, SRSF2, PCBD1, CNTN4, SLC25A24, DYNC1I1, PCGF2, AGAP1, RAB22A, ARPC2, PLEKHA3, XBP1, PCDHGC3, SKAP2, ANKEF1, DEK, USP1, PSMD9, PITHD1, MXI1, CBL, RALB, C3orf62, ZNF397, SELENOI, KRT10, CCT6A, EXOC1, FASTKD1, STRAP, PBRM1, FEN1, HIVEP1, TSNAX, RCAN1, LUC7L3, NF1, GSTCD, TASOR, FOXD4L4, LPCAT4, ANKRD10, NEBL, MLLT10, AP1B1, SLITRK4, FAM219B, FHOD3, REXO1, LHFPL6, TMTC3, SRSF1, ARMCX1, SH3BGR, UQCC1, C8orf34, AMY2B, PRPF38A, GOT1, SON, PFAS, CAPN6, TRHDE, NPR2, ZNF12, FKBP4, PDE1A, ARAP1, PRKN, CBX6, GID4, PCNP, MAP6, SKIC3, KLC4, ZNF32, SPTB, MCRS1, GPR27, RIOK1, TOM1L2, LURAP1, DLG5, TRMT5, ZNF174, LRRC37A, EPN1, CDK11B, FBXO22, CAPN1, CBFA2T2, PTPRB, CYB5D1, USP44, NFU1, DCK, CEP68, PITPNA, SEZ6L2, HEXB, RCL1, ING4, TSLIG3B, NGLY1, STAG1, TCERG1, SLC23A2, BICRA, PHF20L1, OSBPL6, AIDA, GNPTAB, PIGM, ERGIC1, MDM4, STT3A, ADAM22, PRKAG2, DONSON, RAB23, SSTR2, ST7, INPP5F, ATP2B1, ARPP21, FGF12, SCN2B, CREBZF, PRMT2, FBXO42, CELF1, GALNT12, MACROD2, RABL3, KIAA1191, DLG3, RBM26, TXNRD1, SRSF10, UBLCP1, CCL7, ZNF644, SMPD1, MFSD8, HECW1, ADSL, BMP2K, RTL8C, COX7A2L, TNNI3K, MOSPD1, GNPNAT1, DNAJC12, WDR75, NOP58, BET1L, CSGALNACT2, BEX1, KHK, SLTM, RBFOX3, GABRB2, AKAP12, YWHAZ, BLOC1S6, DMTF1, TRAPPC1, SHMT1, MNAT1, BICD1, BTF3L4, ASPHD2, DTWD1, RWDD3, RRP15, REV1, CLTA, DUSP12, CD83, NBPF3, AIMP2, CAMK4, ANKRD17, UBAP2L, SHF, ARID4B, DDHD2, CNOT4, MRRF, PRIMPOL, TESK1, PARP6, KLHL3, SUGP2, C2orf15, KLHL18, BTN2A1, METTL13, PDCD2, CBX5, RMDN3, CNEP1R1, MAN1C1, GNB1, LONRF3, AGO1, PPP2R5E, NBR1, GALNT11, CES2, TMEM69, SMAP2, CLEC2D, ERO1A, MBNL2, GLS2, UBFD1, TMOD1, IDH1, RBM12, NAP1L1, DMAC2L, CASD1, TEX261, RAE1, WRAP73, ITFG2, ILRUN, PRP4K, PAFAH1B1, LONRF2, BIVM, GNL3, MOCS2, MAD2L1BP, DCPH1, SLC19A2, CTBP1, DPH5, RGS7, NOMO2, ALG11, NOAZFP, FUBP1, CTSZ, NFX1, STK38L, PGBD1, HNRNPDL, WDSUB1, ZMYM6, TBC1D32, DNAJC8, GK, SULT1A1, ELMO1, PRDM10, SCP2, OARD1, UGP2, SMARCE1, MARF1, DAB2IP, ZC3H7A, PPP1CB, CSTB, GIT2, C5orf22, SREK1IP1, CEP43, CIPC, HIF1A, ABHD18, KDM2B, GNPDA2, HPCAL1, LHX1, BBOF1, NSMCE4A, MGAT2, DYNLRB1, PIK3CB, TIMELESS, TVP23B, STIM2, GPR61, EXO5, SMU1, BRWD1, KHDC4, PTS, CCT2, DDX24, ACO1, BBS10, THAP1, LSM8, CKAP5, CYB5A, TFDP1, ZNF226, TRAPPC6B, ACLY, METTL18, THRAP3, SYN1, HNRNPUL1, MYH10, KRR1, CFDP1, PPP2R5C, PACSIN1, BEX5, NAMPT, BSN, RABL2B, LYST, GPHN, KIF1B, DLK2, PIP5K1B, FBXO7, ZNF3, PIGC, HOOK2, HMGCR, NOL8, ALG13, MTRF1, ATM, ZNF106, NR3C1, IKBKG, MOS, CDKAL1, SINHCAF, PDCL3, ATP6V0E2, PHOSPHO2, YTHDF3, LARS1, RCHY1, TSPAN7, POLR2B, ASB7, TACC2, CMIP, FOXRED2, RASGRP2, RTL5, DYRK2, IFT52, DCLK1, CAPN7, WNK1, TNRC6C, SRPK2, MOAP1, PECR, ICA1, PIGW, TMEM18, BRI3BP, CCNA2, EMC4, TPD52L3, NEK4, TRAPPC2, SLC60A1, ZNF782, EMC1, SLC2A14, PTPN3, TMEM67, CMAS, MYRIP, BCKDHB, SCFD2, TIPRL, ZSCAN9, PDK3, UBR1, TFB2M, BRD9, UBTD2, KPNA6, CYP26B1, CDC42SE2, SP4, MCM3, ZNF605, BID, METAP1, NUP85, CNKSR2, CLCN4, HDAC9, CTSL, ING2, CHCHD7, PIGN, PAK5, EIF2A, MMUT, PPID, TMED10, ETF1, LMTK2, PSMA1, SMC4, ACVR2A, CHMP4B, RIF1, YIPF6, ARL3, USP34, NOMO1, ITPRID2, HNRNPM, CNIH1, NIPAL2, SLC4A1AP, DICER1, TMEM243, ADIPOR1, PEX1, NAA25, FAM76B, GTF2B, PSME2, LIMK1, PWP1, POLR1D, HABP4, TADA2A, STMN3, ATP6V1G2, TARDBP, EEF1B2, CRB1, FIP1L1, MRPL35, IK, RIOX2, RNFT2, ING3, MINAR1, TCEAL3, SLC25A27, ZNF30, GPC6, GLO1, TBC1D31, SNCB, CADPS2, COQ5, KIF3C, ASPNAT, OPCML, PANK1, L3MBTL1, DDX46, RAB3GAP2, NMNAT2, MAP2K4, SYT1, NUDT21, U2AF2, SNTB2, TBCE, CACNA1C, XRCC5, AFG2B, MAL2, PPP3CC, ATAD1, ZNF180, DDX10, ZNF177, HNRNPA0, ORMDL1, WDR37, KLHDC9, TMEM177, SNAP29, ERP44, LRRC20, SSRP1, ZNF556, SCO1, PRPF8, TMEM178A, CFAP91, HERC1, MTCL2, B3GALNT1, RSRP1, KNSTRN, C1orf56, MANEA, ATP6V0C, BAG5, PPP4R3B, BPTF, ADAM9, LONP2, RIMKLA, MRPL58, TWSG1, APMAP, MRPL57, TRIM3, ZBTB10, RPL15, ARID4A, DOP1A, SLC25A4, MYO9A, SLC35A1, ICA1L, PREP, GLS, POGLUT1, TLCD4, SYP, KLHL12, RAMAC, GRIN1, BANK1, SLC22A17, CRMP1, CFAP263, ESRRG, MNS1, PKNOX2, MTX3, MAGED2, FAM20B, ZFPM2, EPDR1, FHL1, HELQ, VPS41, NOVA1, POLR1E, TTPAL, GPR22, LGI2, FAM234B, GMCL1, CNST, JAK1, TBC1D5, BTBD1, MIER1, CCDC47, NECAP1, ELMOD2, RFESD, NRXN1, CEP290, CUL1, RPL17, LRRC37B, UBE2L3, WDR91, GHITM, PPP2R2D, ZNF410, TTBK2, PGAP1, ZNF518A, MBTPS2, SUN1, FBXO27, RABGEF1, RSPH3, LYPLAL1, ZNF329, PKNOX1, MSRA, HERC4, RANBP6, RAD51C, UBE2H, GPR12, NIPBL, PPTC7, ATP6V1A, NUCB1, UHRF2, FBXW7, NDUFA9, FZD3, GINS3, RFXAP, NOMO3, ESRRA, DDX31, LRP1B, SRP72, SMIM11, VSNL1, KIF21A, PAK1IP1, PPP1CA, PANX2, ST8SIA5, GET1, SLC25A3, ABHD3, ANKRD50, ARL5A, SLC16A6, CLCC1, BIRC2, PTPRA, ACTR1A, CCDC186, KAT6B, VWC2, ATMIN, MREG, RPL37, TM2D3, DGKD, SH3BP5, PHF6, TIAM1, SRXN1, LMAN1, SOWAHA, S100PBP, ELAC1, SCG5, ERO1B, TSPAN12, TSPYL4, ANKRA2, UBR2, VPS16, RAB1A, OSTC, WDFY2, CEP41, METTL3, EIF3F, LMLN, ENTPD6, METTL4, COQ6, TTC3, CDKL2, LIG4, ANKRD26, DNAJC18, ARMC8, CUL2, AKAP6, ERCC3, HINFP, RFX3, SEC22B, CALD1, PKIB, PIAS2, PSMF1, ZNF285, FBXL16, BCL9, EPC1, HNRNPA1, INSM1, TMEM106B, PCCA, THAP2, UEVLD, STAU1, BANF1, PDE3B, CCNT2, SYT13, HM13, SPCS1, MAPK9, ABCA5, TRAPPC4, SLC25A6, PSPC1, ZKSCAN7, MXD4, RSL1D1, PSMC4, TAPBP, MED8, OXCT1, ZNF224, FASTKD2, FAM161B, TXLNG, AKR1A1, RAPGEF4, PNKD, CAP2, ACTR2, BTBD2, HERC3, PICALM, DNAJB14, ZNF550, CDK5R1, TDG, RASA2, LYSMD2, MOSMO, MGLL, ZFC3H1, OPA1, HPRT1, ERCC1, LNPEP, ZDHHC13, HTR5A, SET, GORAB, RASGRF1, TPI1, RBBP5, TMEM183A, LRRC40, ARL2BP, GABRB3, PUS7, ARK2N, BCL7B, AKAP9, PSPH, VPS8, BLZF1, CAMK1D, LY6E, IL16, ZNF419, BLOC1S2, NAV3, PRRC2C, NEDD8, DCTN3, ADGRL1, HMGN4, HECTD1, DLGAP1, SDCCAG8, TP53BP1, COPRS, COQ7, EIF2B2, TMLHE, MID1, TAP2, R3HDM4, ZBTB21, NFKB1, CEPT1, TPMT, LYPD5, CELF2, SLC7A6, DDX17, KDM2A, NBN, SYNPR, MAP2, SSX2IP, TRIM61, GRIK2, HMGN2, ALG6, CCT8, EIF5B, GGA1, PGK1, GTPBP3, ZRANB2, NOL4, SIKE1, KDM4C, RAB11A, MBD4, BCO2, CSDE1, SNX25, OSGEPL1, EIF3H, TUSC1, SRSF9, EXOSC2, KRABD5, PLPBP, WASHC5, MRFAP1L1, PRUNE2, TM2D2, RRP1B, MPHOSPH10, CNNM2, WRNIP1, ZNF23, AP1G1, SEMA4F, SMG1, DNMT1, MYT1L, PATJ, GLRA2, EIF3J, KCNK9, UFL1, FTSJ1, OTULIN, CEP63, SNRPD1, LCMT1, SNRPB2, MTHFD1L, SCN1B, RFC4, MED28, CRBN, FAM222B, PRPS1, SETDB2, UBE2I, RCC2, VRK3, TGDS, TERF2, EPB41, AK9, HECTD2, MRFAP1, PLPP5, CD151, CMSS1, ACOT2, PNPO, SNW1, SETD3, PHC1, RAB11FIP5, SIAH2, RAB37, GID8, SS18, LAMTOR3, GP1BA, SYNRG, MECP2, SRSF12, BTBD3, EIF4A1, BCL2L13, HFM1, RANBP1, KIAA1143, TRIP4, RECK, AP4E1, TOMM70, ISY1, OGFRL1, POLR1H, SV2B, IQCB1, RIC3, CSNK1A1, PCNX1, HNRNPAB, DPP6, ELMO2, GTF2E1, NDRG3, CSMD3, PDPK1, NEK1, CTDSPL2, ABHD16A, TSTD2, NT5DC3, SLC35B1, YEATS2, RUFY2, SS18L1, TPM3, SDAD1, ASNSD1, ARL14EP, TMEM254, SLC35B3, STX6, HCFC1, SNRPF, PAIP2, RXYLT1, USP4, TYW3, HEY1, INTS2, RGN, ATG4D, IFT81, ARFIP1, PHKB, CYP46A1, RAB2B, SLC7A1, ATP2B3, TMEM237, DCAF6, PPM1B, OTULINL, ZNF789, CHL1, VMA22, HCCS, PRDX3, MAGED1, PGM3, TRIO, MFAP3, TOP1, PSMC6, IQCK, ACTR3B, LTA4H, GCNT2, RAP1A, LRRFIP2, MACROH2A1, ZFAND6, CD200, UGGT1, KCNMA1, SNRPN, TRPM7, KCNJ11, MXRA7, TCEA2, XKR6, TMEM70, HMCES, PSMC2, HSD17B11, USP53, OCRL, TNPO2, ILF2, GPRASP3, NPTX1, RWDD1, SLC17A5, SCN1A, PCGF6, RITA1, STRN3, TMX2, CEP192, CDK8, SYNGR3, ERICH3, VRK1, PSMG1, ODF2, AKIP1, LARP1, HS6ST1, ZNF696, MTFMT, SMARCA4, GOLGA7, ZNF365, RNF175, RERE, TOP2B, PACSIN2, TBC1D23, GRK5, TMEM259, ZC3H14, UTP14A, SRP9, TDRP, CRCP, VMP1, HOOK3, ATP7B, ABCE1, KCTD14, TMEM186, ZNF583, SPDL1, NUP42, SEH1L, BRD1, MCFD2, FAM174A, EBNA1BP2, APPBP2, DTD2, SLC6A15, CSPP1, PTGR1, SENP5, NEMF, DCAF16, TIGD7, C9orf72, GRIPAP1, RPLP0, ADCY3, HLF, GPR176, SMARCA2, HACD3, FRMD8, ZNF25, PEX19, CACNB4, BMERB1, ZBTB20, RORA, CNOT2, DDX25, SLC7A5, PCDHB12, RNF6, WIPI1, UPF2, EIF4G3, CPSF6, SAXO6, HMG20A, CWF19L2, ZNF565, MGAT4B, USP37, C7orf25, PIGZ, TNFAIP1, B4GALT5, FRS3, SYNGR1, JAK2, CYB5R4, TOMM20, ZNF211, IPO9, CUX1, ZBTB18, MSI2, XPC, KIF5A, DLG1, PPHLN1, CLU, TRIM23, ARHGEF7, BDNF, HNRNPH3, HLTF, ECT2, NELL2, NUDT15, LXN, EBAG9, CFAP298, TUBE1, TAS2R14, RAB3GAP1, DSTYK, RTN4, CBX3, EP300, DDX47, BCCIP, CTNNB1, PPP1CC, KCNJ3, ENTPD3, CEP170, SMIM8, PDXP, FGF20, ZNF839, BMAL1, NUP107, PURB, DYNC2I1, MTMR12, EPB41L5, SLITRK3, MAPK6, DZIP1, ASAH1, ZNF112, PTPRN2, ZNF273, ATP6V1D, STX1A, ZNF143, MPHOSPH6, GPBP1L1, NCAM1, MKKS, CASP2, IP6K2, CYB5B, ATP1B1, SHPRH, LAMB1, SRSF7, VPS50, GABPB2, BRIX1, SLC25A40, ERICH1, WDR33, RABL2A, HPF1, PPIL4, LDHA, ME3, RSRC1, ZYX, PRPF38B, RAB5B, LYAR, FRRS1L, MAGEE1, TSC22D1, SLC16A10, MRPS10, DNAJC25, NSD3, ATL1, KLF13, SPTBN1, EP400, EFHD2, AKIRIN2, EGLN1, REPS2, PLA2R1, AGGF1, PRPSAP2, PDHB, ADSS2, PFKM, RAP2C, CBX7, PRPF6, TEX2, DHX33, ABLIM1, MAPKAP1, CHM, MAST1, PPP2R5D, PER3, HAUS1, SAP18, SLC16A14, ZNF236, CRLF3, CLSTN1, C5orf24, TRUB1, MDN1, ASB3, THYN1, SLC12A5, PABPC1, SLC2A11, NTRK3, GAR1, STEAP2, DIDO1, GATAD2A, ERC2, HNRNPH1, ATP1A1, WDFY3, TAMM41, UBE2E3, ACTR1B, MATCAP2, VHL, KLHDC1, WDR74, FSD1L, LGALS8, ALG8, NCBP2, AZIN1, DNAJC9, ZCCHC9, VPS26A, DNAJC24, CRLS1, SUPT4H1, CCM2, PFN2, WAC, RPH3A, ZNF423, ADARB1, PDRG1, AP3S1, CFAP36, WDR35, RAB40B, CEP120, ANAPC7, CTBP2, HSPD1, AKIRIN1, MRAP2, NAAA, NUP35, CCDC92, CCSER2, JADE1, MITD1, BRD8, FXR1, PPP1R3F, MCAT, SELENOH, SRSF5, PIP4K2B, LLPH, GLYR1, LIN7A, TLE5, TUBGCP5, TFG, CDC26, ATCAY, FKBP1A, DHX16, TSPYL5, N4BP2L2, DPP8, EXPH5, SCPEP1, ZC2HC1A, TUBG1, KRIT1, TGOLN2, TSEN2, PCM1, PPP4R2, PPP4R3A, MTNAP1, PNISR, CCT7, POC5, INPP4A, DAP3, TSPYL1, USP16, KCNA1, TMEM14C, EARS2, API5, ZNF585A, MRPL46, HP1BP3, MTMR9, MPV17, CDS2, MDGA2, AGAP4, PHAX, FAM156A, SLC9A1, MRPS14, RUSC1, PPP1R11, ARL6IP1, CEP19, CAMK2D, TBP, CEP350, ZKSCAN8, SUGT1, TCEA1, STX3, CPLX2, FGF9, COQ10B, RC3H2, PRPSAP1, PDE4DIP, C17orf58, MAT2B, SNX14, SLITRK5, SCAI, FBXO11, RBM4, MOB4, KIFAP3, AVIL, KCMF1, STX2, CAB39, C1orf21, BCL2L2, MAD2L1, VDAC3, ZNF585B, LURAP1L, CYB561, ACSL3, CLCN6, AGL, CNOT1, ATXN7L1, MPHOSPH9, ARFGEF1, FOCAD, POLE3, NAA30, CCDC117, RAPGEF1, UPF3B, ADAT1, ILF3, NDUFS1, ALDH5A1, CCDC89, ACADM, PIP4P1, SNU13, CDO1, ARMCX3, LETMD1, SLC9A6, ALDOA, PINK1, PUS7L, PSMD7, GPR158, CHMP2A, ADPGK, TLN2, FKBP14, UBE2B, MDM2, EXOSC8, VEZT, DENR, TMEM260, CAPRIN2, FRMD6, UTP23, SPAG1, ATE1, PBDC1, ASXL2, COPS7A, DHX29, CBLN1, RABGGTB, NPAS2, MICU3, C1orf174, CA11, PKIA, KCTD6

Column: 1471-2164-13-610-S8.txt--Gene_sym
Caption: S5, Additional file 6: Table S6, Additional file 7: Table S7, and Additional file **8**  Additional file 8Table S8. Genes specifically associated with the oligodendrocyte reference signal. We selected genes with p-values for oligodendrocyte-specific expression at least 1000 times smaller than for any of the other 3 populations, and p-values for expression in these three populations greater than 0.001. Expr and p stand for coefficients (i.e. population-specific expression levels) and associated p-values, respectively. A, O, G and P indicate the corresponding reference signal: astrocyte, oligodendrocyte, granular and Purkinje, respectively  Click here for file
Genes (82): ANLN, POPDC1, HSPA1L, GPR37, RASGRP3, HSPA6, TMEM98, CNDP1, KANK4, BOK, TMEM125, FA2H, ENPP4, HSPB1, ABCA8, NINJ2, HSPA2, ASPA, FBXO32, CNP, HOXD1, NR4A1, DHCR24, APOD, CCNE2, BCAS1, TP53INP2, ERBB3, MOBP, MYLK, NDRG1, OPALIN, CERCAM, SLC45A3, RNF130, ALCAM, MAN2A1, PIEZO2, CAPN3, DNAH17, PLPP2, GJC2, SYNJ2, TMEM63A, ZFHX3, CDK18, ADAMTS4, SH3KBP1, PAQR6, BTG2, MSMO1, MBP, NECAB1, CLDND1, CD9, SLC5A11, NDE1, EVI2A, SPP1, CREB5, EGR2, PDE6B, CYB5R2, CH25H, DNAJB1, ZNF488, MYRF, GAL3ST1, CA14, SLC24A2, SHTN1, S100A1, GAB2, OLR1, KLK6, PPP1R15A, SEMA4D, ENPP2, TMEM144, HSPH1, EGR1, FOSB

Column: 1471-2164-13-610-S7.txt--Gene_sym
Caption: populations (see Additional file 5: Table S5, Additional file 6: Table S6, Additional file **7**)  Additional file 7Table S7. Genes specifically associated with the astrocyte reference signal. We selected genes with p-values for astrocyte-specific expression at least 1000 times smaller than for any of the other 3 populations, and p-values for expression in these three populations greater than 0.001. Expr and p stand for coefficients (i.e. population-specific expression levels) and associated p-values, respectively. A, O, G and P indicate the corresponding reference signal: astrocyte, oligodendrocyte, granular and Purkinje, respectively  Click here for file
Genes (78): CLDN10, BAALC, CDC42EP4, ABCA1, MRGPRF, STK32A, CHST7, MGST1, CACHD1, GYG2, SOX21, TST, CDH4, ASCL1, IL17D, NDRG2, PDE8B, IRX5, RAB31, HES5, PRKCA, ITGB5, SERPINE2, COMT, SLC44A2, MLC1, GPR37L1, NPAS3, EFEMP1, EMP3, DAG1, PPP2R2B, COL22A1, DAO, CYBRD1, SPARC, GRAMD2B, LIX1, ACSBG1, PDLIM3, DPYSL3, PLTP, STON1, LMO3, MDK, PHKG1, FAM107A, SLC35F1, FRMD4A, EPHX1, PCSK5, COLEC12, TUBB2B, PLPP3, RGMA, TMEM47, FAM167A, PLOD2, GLUD1, IRX3, EDNRB, GPC4, DBI, RGS20, SLC1A3, CYP2J2, PIPOX, SCARA3, BLM, ADGRG1, FXYD1, DDIT4L, POU3F2, NTNG2, RFTN1, ADORA2B, YAP1, GALNT10
